Paper: PMC7646068
Source: Rummagene, which extracts columns of genes from supplementary tables. Genes are given as human symbols even where the study used another organism, and not in the table's order.

Column: 12915_2020_893_MOESM2_ESM.xlsx-Table_S2-Table_S2_Extracellular_proteins_within_the_identified_MDA-MB-231HM_secretome
Caption: approach, we used an unbiased mass spectrometry proteomic analysis of the CM, and identified **2**  Additional file 2: Table S2. Extracellular proteins within the identified MDA-MB-231HM secretome. Table S3. Identified proteins in MDA-MB-231HM conditioned medium
Genes (344): ACP7, ACTB, ACTG1, ACTN1, ACTN4, ADAM9, ADAMTS1, ADAMTSL1, ADM, AGRN, AIMP1, AKR1B1, ALDOA, ANG, ANOS1, ANXA1, ANXA5, ANXA6, APLP1, APOC3, APP, AREG, ATRN, AXL, B2M, B4GALT1, BMP1, BTD, C1QBP, C1R, CA2, CALR, CALU, CAPZA1, CAPZA2, CCBE1, CCDC80, CCL2, CCN1, CCN2, CD14, CD274, CD55, CD59, CDA, CDCP1, CDH13, CFB, CFH, CFP, CHID1, CHRDL1, CLEC11A, CLSTN1, CLTC, CLU, COL11A1, COL12A1, COL1A2, COL4A1, COL4A2, COL5A2, COL6A1, COL7A1, COPA, CPA4, CPE, CREG1, CRIM1, CRISPLD1, CRTAP, CSF1, CSPG4, CST1, CST2, CST3, CST4, CTHRC1, CTSB, CTSD, CTSH, CTSL, CTSS, CTSV, CTSZ, CXCL8, DAG1, DKK1, DPP7, DST, DYNC1H1, ECM1, EDIL3, EDN1, EFEMP1, EFNA1, EGFR, ENDOD1, ENO1, ENPP1, ENTPD6, EPDR1, ERBIN, EREG, ESM1, EXTL2, F3, FAM3A, FAM3C, FBN1, FGFBP1, FGFR1, FGFR4, FJX1, FLNA, FLRT2, FN1, FST, FSTL1, FSTL3, FUCA2, GALNT1, GALNT2, GAPDH, GAS6, GCNT1, GGH, GLA, GLG1, GNL1, GNPTG, GPC1, GPC4, GPC6, GPI, GRN, GSN, H4C1, HABP2, HBA1, HDGF, HDLBP, HEBP1, HMGB2, HPSE, HPX, HSPA8, HSPD1, HSPG2, HSPH1, HTRA1, IDE, IFI30, IGF2, IGFBP1, IGFBP2, IGFBP3, IGFBP4, IGFBP5, IGFBP6, IGFBP7, IGFBPL1, IL18, IL1RAP, IL6ST, INHBA, ISG15, ISM1, ITFG1, ITGB1, ITM2B, JAG1, KARS1, KAZALD1, KIF23, KISS1, LAMA4, LAMA5, LAMB1, LAMB2, LAMB3, LAMC1, LAMC2, LDLR, LFNG, LGALS1, LGALS3, LGALS3BP, LIPG, LOX, LOXL2, LOXL4, LRP8, LRPAP1, LSR, LTBP1, LTBP3, LTBP4, LY96, MAN2B2, MANF, MAP2K2, MATN2, MATN3, MDK, MELTF, MET, METRNL, MFAP2, MFGE8, MICA, MIF, MMP1, MMP14, MMP15, MMP3, MSLN, MSN, MVP, MYDGF, MYH9, MYOF, NAXE, NECTIN1, NENF, NID1, NOTCH1, NOTCH2, NPC1, NPC2, NRG1, NRP1, NRP2, NT5E, NTN4, NUCB1, P3H1, P4HB, PAM, PCOLCE2, PCSK5, PCSK9, PDCD1LG2, PDGFA, PDGFC, PDGFD, PDGFRL, PKM, PLA2G15, PLAT, PLAU, PLAUR, PLBD1, PLTP, PPIA, PPT1, PRDX4, PROS1, PRSS2, PRSS23, PSAP, PTN, PTX3, PVR, PXDN, QPCT, QSOX1, QSOX2, RBMX, RBP4, RNASE4, RNASET2, RNH1, RNPEP, S100A13, SCPEP1, SDC1, SDC4, SDCBP, SEMA3A, SEMA3B, SEMA3C, SEMA3E, SERPINB1, SERPINB9, SERPINE1, SERPINE2, SERPINI1, SFN, SIAE, SLIT2, SMC3, SMOC1, SMPD1, SMPDL3A, SOD1, SOD3, SORD, SPINT2, SPRING1, SRGN, SRPX2, ST3GAL1, STC1, TBC1D15, TCN2, TEX264, TFIP11, TFPI, TFPI2, TFRC, TGFB1, TGFB2, TGFBI, TGFBR3, THBS1, THSD4, TIMP1, TIMP2, TIMP3, TIMP4, TINAGL1, TLN1, TMSB4X, TNC, TOR2A, TPT1, TUBA4A, TUBB, TWSG1, TXLNA, TXN, VASN, VCAN, VCL, VEGFA, VEGFC, VGF, VIM, VLDLR, VWA1, WDR1, YARS1, YBX1

Column: 12915_2020_893_MOESM2_ESM.xlsx-Table_S3-Table_S3_Identified_proteins_in_MDA-MB-231HM_conditioned_medium
Genes (2404): AAGAB, AAMDC, AAMP, AARS1, AASDHPPT, ABCE1, ABCF1, ABCF2, ABHD14A, ABHD14B, ABI1, ABR, ABRACL, ABRAXAS1, ABRAXAS2, ACAA2, ACAT1, ACAT2, ACBD3, ACIN1, ACLY, ACO1, ACO2, ACOT7, ACP1, ACP5, ACP7, ACTB, ACTG1, ACTL6A, ACTN1, ACTN3, ACTN4, ACTR10, ACTR1A, ACTR2, ACTR3, ACVR1, ACY1, ACYP1, ACYP2, ADAM10, ADAM15, ADAM17, ADAM19, ADAM7, ADAM8, ADAM9, ADAMTS1, ADAMTSL1, ADD1, ADGRG6, ADH5, ADI1, ADISSP, ADK, ADM, ADO, ADPRS, ADSL, ADSS2, AFDN, AGA, AGFG1, AGL, AGRN, AHCTF1, AHCY, AHNAK, AHNAK2, AHSA1, AIFM1, AIMP1, AIP, AK1, AK2, AKR1A1, AKR1B1, AKR7A2, AKT1, AKT1S1, ALAD, ALCAM, ALDH16A1, ALDH2, ALDH7A1, ALDH9A1, ALDOA, ALDOC, ALKBH5, ALYREF, AMIGO2, AMPD2, ANG, ANKFY1, ANLN, ANOS1, ANP32A, ANP32B, ANP32E, ANTXR1, ANXA1, ANXA3, ANXA5, ANXA6, AP1B1, AP1G1, AP1M1, AP2A1, AP2B1, AP2M1, AP3B1, AP3D1, APBB1IP, APEH, APEX1, API5, APIP, APLP1, APLP2, APOC3, APP, APPL1, APRT, ARAP1, ARCN1, AREG, ARF4, ARFGAP1, ARFGAP2, ARFIP1, ARG2, ARGLU1, ARHGAP1, ARHGAP17, ARHGAP29, ARHGDIA, ARHGDIB, ARHGEF1, ARHGEF18, ARHGEF7, ARIH1, ARIH2, ARL2BP, ARL6IP1, ARL6IP5, ARMC6, ARPC1A, ARPC1B, ARPC2, ARPC3, ARPC5, ARSA, ARSB, ASAH1, ASNS, ASNSD1, ASPH, ASRGL1, ATF6B, ATG3, ATIC, ATL2, ATL3, ATOX1, ATP5F1A, ATP5F1B, ATP5IF1, ATP6AP1, ATP6AP2, ATP6V1A, ATP6V1B2, ATP6V1E1, ATRN, ATXN10, ATXN2, ATXN2L, ATXN3, AURKA, AURKB, AXL, B2M, B3GALNT1, B3GAT3, B3GNT2, B3GNT7, B4GALT1, B4GALT3, B4GALT5, B4GALT6, B4GAT1, BABAM1, BAG2, BAG3, BAIAP2, BANF1, BASP1, BAX, BBLN, BCAP31, BCAR3, BCAS2, BCAT1, BCCIP, BCLAF1, BICD2, BID, BKGD, BLMH, BLVRA, BLVRB, BMP1, BMS1, BOD1L1, BOLA2, BOP1, BPNT1, BPNT2, BRAP, BRCC3, BRIX1, BRK1, BROX, BSG, BTD, BTF3, BUB3, BUD13, BYSL, BZW1, BZW2, C11orf68, C11orf98, C12orf43, C12orf57, C19orf33, C1GALT1C1, C1QBP, C1R, C1orf174, CA12, CA13, CA2, CACNG6, CACYBP, CAD, CALD1, CALR, CALU, CAMK2D, CAND1, CANT1, CANX, CAP1, CAP2, CAPG, CAPN1, CAPN2, CAPNS1, CAPRIN1, CAPZA1, CAPZA2, CAPZB, CARHSP1, CARS1, CASP3, CASP8, CAST, CAT, CAVIN1, CAVIN2, CBFB, CBR1, CBR3, CBX1, CBX3, CBX5, CCAR1, CCAR2, CCBE1, CCDC12, CCDC124, CCDC25, CCDC43, CCDC50, CCDC6, CCDC80, CCDC86, CCL2, CCN1, CCN2, CCNB1, CCNDBP1, CCS, CCT2, CCT3, CCT4, CCT5, CCT6A, CCT7, CCT8, CD14, CD274, CD2AP, CD2BP2, CD320, CD44, CD46, CD55, CD58, CD59, CD68, CD81, CD9, CDA, CDC20, CDC27, CDC34, CDC37, CDC42, CDC5L, CDC73, CDCA3, CDCP1, CDH11, CDH13, CDH4, CDK2, CDK6, CDKN2AIP, CDKN2C, CDO1, CDV3, CEBPZ, CENPF, CENPV, CEP170, CEP44, CERT1, CFAP44, CFB, CFDP1, CFH, CFL1, CFL2, CFP, CHAF1B, CHID1, CHM, CHMP1A, CHMP1B, CHMP3, CHMP4B, CHMP5, CHORDC1, CHPF, CHRDL1, CHST10, CHST11, CHST14, CHST15, CHST3, CHSY3, CHTOP, CIAO1, CIAO2B, CIAPIN1, CIRBP, CIT, CKAP2, CKAP5, CKB, CKS1B, CKS2, CLCC1, CLEC11A, CLIC1, CLIC4, CLIP1, CLN5, CLNS1A, CLSTN1, CLSTN3, CLTA, CLTB, CLTC, CLU, CLUH, CMAS, CMBL, CMC1, CMPK1, CMTR1, CNBP, CNDP2, CNN2, CNN3, CNOT12, CNOT3, CNOT7, CNPY2, COA4, COA6, COASY, COL11A1, COL12A1, COL1A2, COL4A1, COL4A2, COL5A2, COL6A1, COL7A1, COLGALT1, COMT, COPA, COPB1, COPB2, COPE, COPG1, COPS2, COPS3, COPS4, COPS5, COPS6, COPS7A, COPS7B, COPS8, COPZ1, CORO1B, CORO1C, COTL1, COX17, COX4I1, COX5A, COX5B, COX6B1, CPA4, CPE, CPNE1, CPOX, CPSF2, CPSF3, CPSF6, CPSF7, CPVL, CREG1, CRELD1, CRIM1, CRISPLD1, CRK, CRKL, CROCC, CRTAP, CRYZ, CRYZL1, CSDE1, CSE1L, CSF1, CSGALNACT2, CSK, CSNK2A2, CSPG4, CSRP1, CSRP2, CST1, CST2, CST3, CST4, CSTB, CSTF1, CSTF2, CSTF2T, CSTF3, CTBP1, CTBP2, CTBS, CTH, CTHRC1, CTNNA1, CTNNB1, CTNNBL1, CTNND1, CTPS1, CTSA, CTSB, CTSC, CTSD, CTSF, CTSH, CTSL, CTSO, CTSS, CTSV, CTSZ, CTTN, CUL2, CUL3, CUTA, CUTC, CWC15, CWC27, CXCL8, CYCS, CYRIB, CZIB, DAG1, DAP, DARS1, DBI, DBN1, DBNL, DCAF13, DCAF8, DCBLD1, DCBLD2, DCK, DCPH1, DCPS, DCTD, DCTN2, DCTN3, DCTN4, DCTN6, DCTPP1, DCUN1D5, DDAH1, DDAH2, DDB1, DDRGK1, DDX1, DDX17, DDX21, DDX23, DDX39A, DDX39B, DDX42, DDX46, DDX5, DDX50, DDX54, DDX6, DEK, DENR, DERA, DFFA, DHX15, DHX38, DHX9, DIABLO, DIAPH1, DIDO1, DIS3, DKC1, DKK1, DLD, DLG1, DLGAP5, DLK2, DMAP1, DNAAF5, DNAJA1, DNAJA2, DNAJB1, DNAJB11, DNAJC1, DNAJC17, DNAJC2, DNAJC7, DNAJC8, DNAJC9, DNASE2, DNM1L, DNM2, DNMT1, DNPEP, DNPH1, DNTTIP2, DOCK7, DOHH, DPP3, DPP7, DPP9, DPY30, DPYSL2, DR1, DRAP1, DRG1, DSC2, DSG1, DSG2, DSP, DST, DSTN, DTD1, DUS3L, DUSP3, DUT, DVL2, DYNC1H1, DYNC1I2, DYNC1LI1, DYNC1LI2, DYNLL1, EBNA1BP2, ECE1, ECH1, ECHS1, ECM1, EDC4, EDF1, EDIL3, EDN1, EEA1, EED, EEF1B2, EEF1D, EEF1G, EEF2, EFEMP1, EFHD2, EFNA1, EFNA5, EFNB1, EFTUD2, EGFR, EHBP1L1, EHD1, EHD2, EIF1AD, EIF2A, EIF2AK2, EIF2B1, EIF2B2, EIF2B3, EIF2B4, EIF2B5, EIF2S1, EIF2S2, EIF3A, EIF3B, EIF3D, EIF3E, EIF3F, EIF3G, EIF3H, EIF3I, EIF3J, EIF3K, EIF3L, EIF3M, EIF4A1, EIF4A2, EIF4A3, EIF4B, EIF4E, EIF4EBP1, EIF4G1, EIF4G2, EIF4H, EIF5, EIF5B, EIF6, EIPR1, ELAC2, ELAVL1, ELOB, ELOC, EMD, EMG1, EML2, EML4, ENDOD1, ENO1, ENO2, ENOPH1, ENPP1, ENTPD6, ENY2, EPB41L2, EPB41L3, EPCAM, EPDR1, EPHA2, EPHA4, EPHB2, EPHB4, EPN1, EPRS1, EPS15L1, EPS8L2, ERBIN, ERC1, EREG, ERH, ERO1A, ERP29, ERP44, ESAM, ESD, ESF1, ESM1, ESYT1, ETF1, EXOC6, EXOC7, EXOSC1, EXOSC2, EXOSC3, EXOSC4, EXOSC5, EXOSC6, EXOSC7, EXOSC8, EXOSC9, EXT1, EXT2, EXTL2, EZR, F11R, F3, FABP1, FABP4, FABP5, FAF1, FAH, FAHD1, FAM107B, FAM120A, FAM20B, FAM3A, FAM3C, FARSA, FARSB, FASN, FAT1, FAU, FBL, FBN1, FDPS, FEN1, FERMT2, FGFBP1, FGFR1, FGFR4, FGFRL1, FH, FHL1, FHL2, FHOD1, FIP1L1, FJX1, FKBP10, FKBP2, FKBP3, FKBP4, FLII, FLNA, FLNB, FLNC, FLRT2, FN1, FN3KRP, FRAS1, FSCN1, FST, FSTL1, FSTL3, FTL, FTO, FTSJ3, FUBP1, FUCA1, FUCA2, FUS, FUT8, FXR1, FXR2, G0S2, G3BP1, G3BP2, G6PD, GAA, GALC, GALE, GALK1, GALM, GALNS, GALNT1, GALNT10, GALNT18, GALNT2, GALNT3, GALNT5, GALNT6, GALNT7, GALT, GAMT, GANAB, GAPDH, GAR1, GART, GAS6, GATAD2A, GBA1, GBE1, GCC2, GCLC, GCLM, GCN1, GCNT1, GCNT2, GCSH, GDI1, GDI2, GEMIN5, GET3, GFPT1, GFUS, GGCT, GGH, GID8, GIPC1, GLA, GLB1, GLCE, GLG1, GLO1, GLOD4, GLRX, GLRX3, GLRX5, GLT8D1, GLUL, GM2A, GMDS, GMFB, GMFG, GMPPB, GMPR2, GMPS, GNB1, GNB2, GNG12, GNG5, GNL1, GNPDA1, GNPDA2, GNPNAT1, GNPTG, GNS, GOLGA3, GOLGA4, GOLIM4, GOLM1, GOPC, GORASP2, GOSR1, GOT1, GOT2, GPATCH11, GPC1, GPC4, GPC6, GPD1L, GPHN, GPI, GPR180, GPS1, GRB2, GRHPR, GRN, GRSF1, GRWD1, GSN, GSR, GSS, GSTO1, GSTP1, GTF2A1, GTF2A2, GTF2F1, GTF2F2, GTF2I, GTPBP4, GUK1, GXYLT1, GYG1, H1-0, H1-2, H4C1, HABP2, HADH, HAGH, HARS1, HAT1, HBA1, HBS1L, HCFC1, HDAC2, HDDC2, HDGF, HDGFL2, HDGFL3, HDHD2, HDLBP, HEBP1, HEBP2, HECTD3, HELLS, HEXA, HEXB, HEXIM1, HGH1, HGS, HIBADH, HIBCH, HIF1AN, HINT1, HIP1R, HK1, HK2, HLA-A, HLA-B, HLA-C, HLA-E, HMBS, HMGA1, HMGA2, HMGB2, HMGB3, HMGCS1, HMGN4, HMGN5, HMOX2, HNMT, HNRNPA0, HNRNPA2B1, HNRNPA3, HNRNPAB, HNRNPC, HNRNPD, HNRNPDL, HNRNPF, HNRNPH1, HNRNPH3, HNRNPK, HNRNPL, HNRNPM, HNRNPR, HNRNPU, HNRNPUL1, HP1BP3, HPRT1, HPSE, HPX, HS3ST1, HS6ST3, HSBP1, HSP90AA1, HSP90AB1, HSP90B1, HSPA13, HSPA14, HSPA4, HSPA4L, HSPA5, HSPA8, HSPA9, HSPB1, HSPBP1, HSPD1, HSPE1, HSPE1-MOB4, HSPG2, HSPH1, HTATSF1, HTRA1, HUWE1, HYI, HYOU1, IARS1, ICAM2, ICOSLG, IDE, IDH1, IDI1, IDS, IFI16, IFI30, IFIT1, IFIT2, IFIT3, IFT25, IGF2, IGF2BP2, IGF2R, IGFBP1, IGFBP2, IGFBP3, IGFBP4, IGFBP5, IGFBP6, IGFBP7, IGFBPL1, IGSF8, IL18, IL18R1, IL1RAP, IL27RA, IL6ST, ILF2, ILF3, ILK, ILKAP, IMPA1, IMPDH1, IMPDH2, INF2, INHBA, INPP1, IPO4, IPO5, IPO7, IPO9, IQGAP1, IRF3, IRGQ, ISG15, ISM1, ISOC1, ITFG1, ITGA2, ITGA3, ITGA5, ITGA6, ITGAV, ITGB1, ITGB5, ITGB6, ITM2B, ITM2C, ITPA, ITPK1, JAG1, JMJD8, JPT1, JUP, KARS1, KATNAL2, KAZALD1, KCTD12, KCTD14, KDM1B, KDM3B, KEAP1, KHDRBS1, KHSRP, KIAA0319L, KIAA1143, KIF11, KIF15, KIF20B, KIF23, KIF2A, KIF2C, KIF5B, KISS1, KLC1, KLC2, KLHL34, KPNA2, KPNA3, KPNA4, KPNA6, KPNB1, KRR1, KRT18, KTN1, KYAT3, LACTB2, LAMA4, LAMA5, LAMB1, LAMB2, LAMB3, LAMC1, LAMC2, LAMP1, LAMP2, LAMTOR1, LANCL1, LAP3, LARP1, LARP4, LARP4B, LARP7, LARS1, LASP1, LAYN, LCP1, LDHA, LDHB, LDLR, LDLRAD3, LFNG, LGALS1, LGALS3, LGALS3BP, LGMN, LIMA1, LIMS1, LIN7C, LIPA, LIPG, LLPH, LMAN1, LMAN2, LMNA, LMNB1, LMNB2, LMO7, LOX, LOXL2, LOXL4, LPP, LRP1, LRP11, LRP5, LRP6, LRP8, LRPAP1, LRPPRC, LRRC20, LRRC47, LRRC59, LRRFIP1, LRRFIP2, LSM1, LSM12, LSM2, LSM3, LSM4, LSM7, LSM8, LSR, LTA4H, LTBP1, LTBP3, LTBP4, LTBR, LTV1, LUC7L, LUC7L3, LUZP1, LY96, LYAR, LYPLA2, LYPLAL1, LZIC, LZTFL1, MACF1, MACROH2A1, MAD1L1, MAGED2, MAK16, MAN1A1, MAN1A2, MAN1B1, MAN2A1, MAN2B1, MAN2B2, MANBA, MANF, MAP1B, MAP2K1, MAP2K2, MAP4, MAP7D1, MAPK1, MAPK14, MAPK1IP1L, MAPRE1, MARCKS, MARCKSL1, MAT2A, MAT2B, MATN2, MATN3, MATR3, MAX, MBTPS1, MCAM, MCM2, MCM3, MCM4, MCM5, MCM6, MCM7, MCMBP, MCTS1, MDC1, MDH1, MDH2, MDK, ME1, MEA1, MEAK7, MED20, MELTF, MESD, MET, METAP2, METRNL, METTL5, MFAP2, MFGE8, MGAT1, MGAT2, MIA3, MICA, MICB, MIF, MINPP1, MIX23, MKI67, MMP1, MMP14, MMP15, MMP3, MOCS2, MORF4L1, MPHOSPH10, MPI, MPRIP, MRC2, MRE11, MRFAP1, MRGBP, MRPL12, MRTO4, MSH2, MSH6, MSLN, MSN, MSRA, MTA2, MTDH, MTHFD1, MTPN, MVD, MVP, MXRA8, MYBBP1A, MYCBP, MYD88, MYDGF, MYG1, MYH10, MYH14, MYH9, MYL6, MYO6, MYOF, NAA10, NAA15, NAA20, NAA25, NAA50, NACA, NADSYN1, NAE1, NAGA, NAGK, NAGLU, NAMPT, NANS, NAP1L1, NAP1L4, NAPA, NARS1, NASP, NAT10, NAXE, NCAM2, NCAPD2, NCAPG, NCAPH, NCEH1, NCOA5, NCOA7, NDRG1, NDRG3, NDUFAF2, NDUFS6, NECAP2, NECTIN1, NECTIN2, NECTIN3, NEDD4, NEDD4L, NEK9, NENF, NEO1, NEU1, NEXN, NFATC2, NFATC2IP, NFU1, NFYC, NHERF1, NHERF2, NHLRC2, NHP2, NIBAN2, NID1, NIF3L1, NIFK, NISCH, NIT1, NIT2, NLE1, NLN, NME1, NME7, NMI, NMT1, NOAZFP, NOL11, NOL3, NOLC1, NOM1, NONO, NOP10, NOP14, NOP16, NOP2, NOP56, NOP58, NOTCH1, NOTCH2, NPC1, NPC2, NPLOC4, NPM1, NPM3, NQO2, NR2C2AP, NRAP, NRBP1, NRCAM, NRDC, NRG1, NRGN, NRP1, NRP2, NRSN2, NSD2, NSF, NSFL1C, NSUN2, NT5DC1, NT5E, NTM, NTMT1, NTN4, NUCB1, NUCKS1, NUCLEOLIN, NUDC, NUDCD1, NUDCD2, NUDT2, NUDT21, NUDT5, NUFIP2, NUMA1, NUP214, NUP37, NUP50, NUP62, NUP93, NUTF2, NXF1, NXN, OAF, OAT, OCIAD1, OCLN, OGA, OGFOD1, OGFR, OGT, OLA1, OPTN, OS9, OSBP, OSBPL8, OSGEP, OSMR, OSTF1, OTUB1, OTUD4, OTUD6B, OXSR1, P3H1, P4HA1, P4HB, PA2G4, PAAF1, PABPN1, PACSIN2, PAF1, PAFAH1B1, PAFAH1B2, PAFAH1B3, PAICS, PAIP1, PAIP2, PAK1, PAK2, PALM2AKAP2, PAM, PAPSS1, PAPSS2, PARK7, PARP1, PARVA, PATL1, PAWR, PAXX, PBDC1, PBK, PCBP1, PCDH20, PCDHB2, PCLAF, PCM1, PCMT1, PCNA, PCNP, PCOLCE2, PCSK5, PCSK9, PCYT2, PDAP1, PDCD1LG2, PDCD2, PDCD5, PDCD6IP, PDCL3, PDGFA, PDGFC, PDGFD, PDGFRL, PDIA3, PDIA4, PDIA6, PDLIM1, PDLIM2, PDLIM5, PDLIM7, PDPR, PDS5A, PDS5B, PDXK, PEA15, PEBP1, PELO, PEPD, PEX19, PFAS, PFDN1, PFDN2, PFDN4, PFDN5, PFDN6, PFKP, PFN1, PFN2, PGD, PGK1, PGLS, PGM1, PGM2, PGM3, PGP, PGRMC1, PHAX, PHF5A, PHF6, PHPT1, PICALM, PIN1, PIN4, PITHD1, PITPNB, PKIA, PKM, PLA2G15, PLAT, PLAU, PLAUR, PLBD1, PLBD2, PLCB3, PLCG1, PLD3, PLEC, PLIN3, PLOD1, PLOD2, PLOD3, PLP2, PLPBP, PLRG1, PLS1, PLS3, PLTP, PLXDC2, PLXNA1, PLXNB2, PML, PNKP, PNN, PNP, PNPO, PODXL, POFUT1, POFUT4, POGLUT3, POLD3, POLDIP3, POLE3, POLR1C, POLR1E, POLR1G, POLR2C, POLR2E, POLR2G, POLR2H, POLR2I, POLR2M, POP1, PPA1, PPA2, PPHLN1, PPIA, PPIB, PPIC, PPID, PPIE, PPIF, PPIH, PPIL1, PPIL3, PPIL4, PPIP5K2, PPM1B, PPM1F, PPM1G, PPME1, PPP1CA, PPP1CB, PPP1CC, PPP1R11, PPP1R12A, PPP1R12C, PPP1R13L, PPP1R14B, PPP1R18, PPP1R7, PPP2R1A, PPP2R2A, PPP2R5E, PPP3CA, PPP4C, PPP4R2, PPP5C, PPP6C, PPP6R3, PPT1, PPWD1, PQBP1, PRCP, PRDX1, PRDX2, PRDX3, PRDX4, PRDX5, PRDX6, PREP, PREPL, PRIM2, PRKAR1A, PRKAR2A, PRKCSH, PRKDC, PRMT1, PRMT5, PRMT7, PRNP, PROCR, PROS1, PROX1, PRP4K, PRPF19, PRPF3, PRPF31, PRPF38B, PRPF4, PRPF40A, PRPF8, PRPS1, PRPS2, PRPSAP2, PRRC1, PRRC2A, PRRC2C, PRSS2, PRSS23, PSAP, PSAT1, PSMA1, PSMA2, PSMA3, PSMA4, PSMA5, PSMA6, PSMA7, PSMB1, PSMB2, PSMB3, PSMB4, PSMB5, PSMB6, PSMB7, PSMC1, PSMC2, PSMC3, PSMC4, PSMC5, PSMC6, PSMD1, PSMD10, PSMD11, PSMD12, PSMD13, PSMD14, PSMD2, PSMD3, PSMD4, PSMD5, PSMD6, PSMD7, PSMD8, PSMD9, PSME1, PSME2, PSME3, PSME3IP1, PSMF1, PSMG1, PSMG3, PSMG4, PSPC1, PSPH, PTBP1, PTGES3, PTK2, PTK7, PTMA, PTMS, PTN, PTPN1, PTPN11, PTPN23, PTPRF, PTPRG, PTPRK, PTPRS, PTTG1IP, PTX3, PUDP, PUF60, PUM1, PURA, PURB, PUS7, PVR, PWP1, PXDN, PXN, PYCR3, PYGB, PYGL, PYM1, QDPR, QNG1, QPCT, QSOX1, QSOX2, QTRT1, QTRT2, RAB1A, RAB21, RAB23, RAB7A, RABEP1, RABEPK, RABGGTA, RABGGTB, RABIF, RABL6, RACGAP1, RACK1, RAD21, RAD23A, RAD23B, RAD50, RAE1, RAI14, RAN, RANBP1, RANBP2, RANBP3, RANBP9, RANGAP1, RANGRF, RAP1GDS1, RARS1, RB1, RBBP4, RBBP5, RBBP6, RBBP7, RBBP9, RBKS, RBM10, RBM14, RBM15, RBM17, RBM25, RBM3, RBM34, RBM39, RBM6, RBM8A, RBMX, RBP4, RBPJ, RBX1, RCC1, RCC2, RCN1, RCN2, RCN3, RDX, REEP5, RELT, REXO2, RFC4, RFTN1, RGMB, RGS10, RIC8A, RIDA, RIIAD1, RIOK1, RIOX1, RIOX2, RNASE4, RNASET2, RNF113A, RNF114, RNF14, RNF181, RNF20, RNF40, RNH1, RNPEP, RO60, ROBO1, ROBO4, ROCK1, ROCK2, RPA1, RPA2, RPA3, RPIA, RPL10, RPL10A, RPL11, RPL12, RPL13, RPL14, RPL15, RPL18, RPL18A, RPL19, RPL21, RPL22, RPL23, RPL23A, RPL24, RPL27, RPL27A, RPL28, RPL29, RPL3, RPL30, RPL31, RPL32, RPL34, RPL35, RPL35A, RPL36, RPL38, RPL4, RPL5, RPL6, RPL7, RPL7A, RPL8, RPL9, RPLP1, RPLP2, RPRD1B, RPS11, RPS12, RPS13, RPS14, RPS15, RPS18, RPS19, RPS2, RPS20, RPS21, RPS23, RPS24, RPS25, RPS27, RPS27L, RPS28, RPS29, RPS3, RPS3A, RPS4X, RPS5, RPS6, RPS7, RPS8, RPS9, RPUSD2, RRBP1, RRM1, RRM2, RRP12, RRP9, RSF1, RSL1D1, RSRC2, RSU1, RTCB, RTF2, RTN4, RTN4R, RTRAF, RUFY1, RUVBL1, RUVBL2, RWDD1, RWDD4, S100A10, S100A11, S100A13, S100A16, S100A4, S100A6, S100P, SAE1, SAFB, SAFB2, SAMHD1, SAP18, SARNP, SART1, SART3, SBDS, SCAF11, SCAMP3, SCFD1, SCP2, SCPEP1, SCRIB, SCRN1, SDAD1, SDC1, SDC2, SDC4, SDCBP, SDF4, SDHA, SDSL, SEC13, SEC16A, SEC22B, SEC23A, SEC23B, SEC23IP, SEC24C, SEC31A, SEC61B, SEMA3A, SEMA3B, SEMA3C, SEMA3E, SEMA4B, SEMA4C, SEMA5A, SEMA6B, SEMA7A, SEPHS1, SEPTIN11, SEPTIN7, SEPTIN9, SERBP1, SERF2, SERPINB1, SERPINB6, SERPINB8, SERPINB9, SERPINE1, SERPINE2, SERPINH1, SERPINI1, SET, SETD7, SEZ6L2, SF1, SF3A1, SF3A2, SF3A3, SF3B1, SF3B2, SF3B3, SF3B5, SFN, SFPQ, SGCE, SGTA, SH3BGRL, SH3BGRL3, SH3GL1, SH3GLB1, SH3KBP1, SHCBP1, SHISA5, SHMT1, SHMT2, SIAE, SIGLEC16, SIL1, SIRT5, SKP1, SLAIN2, SLC12A4, SLC15A2, SLC1A5, SLC38A10, SLC39A10, SLC3A2, SLC4A1AP, SLC7A5, SLC7A6OS, SLFN14, SLIT2, SLK, SLTM, SMARCC1, SMARCC2, SMC1A, SMC2, SMC3, SMC4, SMG9, SMNDC1, SMOC1, SMPD1, SMPDL3A, SMS, SMTN, SMU1, SNAP23, SNAP29, SNAPIN, SND1, SNRNP200, SNRNP70, SNRPA, SNRPA1, SNRPD1, SNRPD2, SNRPD3, SNRPE, SNRPF, SNU13, SNW1, SNX12, SNX16, SNX2, SNX3, SNX5, SNX6, SOD1, SOD2, SOD3, SON, SORD, SORT1, SP100, SPAG7, SPAG9, SPATS2L, SPC24, SPIN1, SPINT2, SPPL2A, SPR, SPRING1, SPTA1, SPTAN1, SPTBN1, SQSTM1, SREK1IP1, SRGN, SRI, SRM, SRP14, SRP19, SRP68, SRP72, SRP9, SRPRA, SRPRB, SRPX, SRPX2, SRRM1, SRRM2, SRRT, SRSF1, SRSF11, SRSF2, SRSF3, SRSF5, SRSF6, SRSF7, SRSF9, SRXN1, SSB, SSBP1, SSRP1, SSU72, ST3GAL1, ST3GAL6, ST8SIA4, STAM, STAMBP, STAMBPL1, STAT1, STAU1, STC1, STIM1, STIP1, STK10, STK24, STK38, STMN1, STMN2, STRAP, STRBP, STRN3, STRN4, STX12, STX6, STX7, STXBP1, STXBP2, SUB1, SUGT1, SUMF1, SUMF2, SUMO1, SUPT16H, SUPT4H1, SUPT5H, SUPT6H, SUPV3L1, SUSD5, SVIP, SWAP70, SYAP1, SYNCRIP, TACC1, TACC2, TACC3, TACSTD2, TAF15, TAGLN, TAGLN2, TAGLN3, TALDO1, TAOK3, TARDBP, TARS1, TATDN1, TAX1BP3, TBC1D15, TBC1D4, TBCA, TBCB, TBCC, TBL1XR1, TBL2, TCEA1, TCEAL1, TCERG1, TCN2, TCOF1, TCP1, TERF2, TES, TEX264, TFAM, TFG, TFIP11, TFPI, TFPI2, TFRC, TGFB1, TGFB2, TGFBI, TGFBR3, TGM2, TGOLN2, THBD, THBS1, THOC3, THOC6, THOC7, THOP1, THRAP3, THSD4, THUMPD1, TIE1, TIGAR, TIMCC, TIMM10, TIMM13, TIMM8A, TIMM9, TIMP1, TIMP2, TIMP3, TIMP4, TINAGL1, TIPRL, TJP1, TJP2, TK1, TKT, TLN1, TMA7, TMEM132A, TMOD3, TMPO, TMPRSS15, TMSB10, TMSB4X, TMX2, TNC, TNFRSF12A, TNFRSF21, TNRC6B, TOLLIP, TOMM34, TOP1, TOP2A, TOR1AIP1, TOR1AIP2, TOR1B, TOR2A, TOX4, TP53, TP53BP1, TP53I3, TPD52, TPD52L2, TPI1, TPM1, TPM4, TPP1, TPP2, TPR, TPT1, TPX2, TRA2A, TRA2B, TRAFD1, TRAP1, TRAPPC3, TRIAP1, TRIM21, TRIM25, TRIM28, TRIM4, TRIP10, TRIP12, TRIP6, TRIR, TRMT112, TRMT6, TRNT1, TRPC6, TRRAP, TSEN15, TSLIG1, TSN, TSPAN14, TSR1, TSR2, TTC1, TTC38, TTC4, TTC9C, TTLL12, TUBA1B, TUBA1C, TUBA4A, TUBB, TUBB3, TUBB6, TUBB8, TUFM, TWF1, TWF2, TWSG1, TXLNA, TXLNG, TXN, TXNDC12, TXNDC15, TXNDC17, TXNDC5, TXNDC9, TXNL1, TXNL4A, TXNRD1, TYMS, U2AF1, U2AF2, U2SURP, UAP1, UBA1, UBA2, UBA3, UBA5, UBA52, UBA6, UBAP2, UBAP2L, UBE2C, UBE2D3, UBE2G1, UBE2H, UBE2I, UBE2K, UBE2L6, UBE2M, UBE2N, UBE2O, UBE2S, UBE2V2, UBE3A, UBL4A, UBL5, UBLCP1, UBR4, UBR7, UBXN1, UBXN7, UCHL3, UCHL5, UFC1, UFD1, UFM1, UGDH, UGP2, UHRF1, UMPS, UNC13D, UNC45A, UPF1, UQCRH, UROD, USO1, USP10, USP14, USP19, USP39, USP5, USP7, USP9X, UTP18, UTRN, UXS1, VAC14, VAMP3, VAPA, VAPB, VARS1, VASN, VASP, VAT1, VBP1, VCAN, VCL, VCP, VEGFA, VEGFC, VGF, VIM, VLDLR, VNN1, VPS26A, VPS26B, VPS28, VPS29, VPS33A, VPS35, VPS36, VRK1, VTA1, VTI1A, VWA1, WARS1, WASF2, WASHC3, WBP4, WDHD1, WDR1, WDR12, WDR18, WDR43, WDR46, WDR5, WDR74, WDR77, WDR82, WRAP53, WRNIP1, WTAP, XPNPEP1, XPO1, XPO5, XRCC1, XRCC5, XRCC6, XRN2, XTBD1, XYLT2, YAP1, YARS1, YBX1, YIPF3, YIPF5, YLPM1, YME1L1, YTHDC1, YTHDF3, YWHAB, YWHAE, YWHAG, YWHAH, YWHAQ, YWHAZ, ZC3H13, ZC3H14, ZC3H15, ZC3H4, ZC3HAV1, ZCCHC8, ZDHHC5, ZFPL1, ZFR, ZFYVE19, ZNF185, ZNF326, ZNF428, ZNF622, ZNF706, ZNRD2, ZPR1, ZRANB2, ZYX
